Paper: PMC7526001
Gene lists read by software from the paper's tables and supplementary files (Rummagene). Names were converted to human gene symbols, whatever the organism studied; row order is not kept.

Column: 12859_2020_Article_3691.nxml--Gene
Caption: analysis. The top 10 down-regulated and up-regulated genes are shown in Tables 5 and **6**  Top ten significantly up-regulated genes in tumor samples of 55 patients with LUAD. After gene enrichment analysis by using Ensembl gene ID of DEGs, up-regulated genes were listed with their entrez gene ID, HGNC symbol, log2 fold change value and q-value (adj.P.Val)PYCR1ALDH18A1SFXN1GOLM1RCC1PDIA4SRPK1PAICSRASAL1PPP1R14B
Genes (82): ATRX, NAA15, SENP1, KMT2C, APC, B2M, MAP3K12, EGFR, MAP2K1, CPVL, FER, ROCK1, CSMD3, VPS13C, CCN6, FBN2, NFE2L2, SMARCA1, KEAP1, IQUB, SPTA1, HMCN1, TOP2B, RASA1, RAF1, GNAS, KRAS, TEP1, RPL5, ARID1A, NF1, LRP1B, SETD2, ATF7IP, IQGAP2, ZNF800, KDM5C, BAP1, ZBBX, PNISR, PIK3CA, TTK, IDH1, SP1, DHX15, MARK1, RAD50, CTNNB1, STK31, DGKB, ATM, ARID2, MGA, DST, PBRM1, FBXW7, TP53, MARK2, EPHA5, COL11A1, RBM10, CDKN2A, CDH10, FHOD3, STK11, SMAD4, MYO9A, ERBB2, BRAF, AKT1, COL28A1, CDKN1B, AKAP6, MAP2K4, LTN1, USH2A, CMTR2, SMARCA4, SCAF8, RB1, YLPM1, DMD

Column: 12859_2020_Article_3691.nxml--Gene_Symbol
Genes (12): AMY1C, PLEKHO1, C1orf54, APH1A, CA14, ANP32E, AMY1A, AMY1B, CIART, AMY2B, RNPC3, AMY2A

Column: 12859_2020_Article_3691.nxml--ensembl_gene_id; 12859_2020_Article_3691.nxml--hgnc_symbol
Genes (10): RCC1, PAICS, ALDH18A1, SRPK1, SFXN1, RASAL1, PPP1R14B, PDIA4, GOLM1, PYCR1
